Paper: PMC8800244
Gene lists read by software from the paper's tables and supplementary files (Rummagene). Names were converted to human gene symbols, whatever the organism studied; row order is not kept.

Column: 12967_2022_3266_MOESM17_ESM.xlsx-Sheet1-id
Caption: file 1: Fig. S1B. Further differential expression analysis identified 443 LLPS-related DEGs, of which **17**  Additional file 17: Table S7. The prognostic LLPS-related genes obtained through univariate Cox regression analysis in TCGA cohort
Genes (1910): PPP1R7, CYCS, NT5C1B, YES1, ATAD3A, BRAT1, FIGN, PCBP4, ACTR3, SUN1, TDRD3, SHANK2, SNAI1, PPP1R18, PPRC1, ALDOB, PRKDC, DDX53, SNAP91, CCDC34, MAT1A, ATP5F1C, CCT2, PELP1, EPHA4, EXOSC9, UQCC1, ATAD3C, DROSHA, DDX17, TRMT1L, MTOR, SPHK1, ATP8A1, VTA1, PRC1, PSME2, ADD3, KIF5B, SLC27A1, GTF2F1, H1-4, EIF4G2, PARD6A, PRKCB, CKAP2, NDE1, MOB1B, KIF2C, SHMT1, ADGRL1, GLRX3, MMP14, H2AC21, CLIC4, ARPC2, PRKD3, BBS5, TSR1, DCAF13, TNXB, PIK3R3, SOCS1, SRP72, GCA, CNOT1, FDPS, CENPA, CAMKV, ASCC1, EIF3E, CNOT2, LILRB1, FSD1, TROAP, PSMB5, HMMR, GARRE1, RAPH1, TRAPPC3, USO1, CDC73, ARHGEF4, CBFB, SRSF1, OAS3, ATP1B2, ZNF638, GPR158, S100A16, HSPB8, SRSF11, HSPA4L, DTNA, MYCBP, SIM2, CACUL1, LIMK1, CCT6B, RALB, GDAP1, CHP1, TRAF6, RAN, LARP7, CEND1, PRPF4, AP3B1, KIF5C, ALDH16A1, RBM4B, FLOT2, GPATCH2, RPL31, THEM6, PSMC5, PNO1, CMTR2, TNRC6B, EIF4EBP2, NOP9, GSTO2, ALYREF, PADI2, LDHA, CIP2A, STAT3, NOP2, NOM1, ENO1, GOLGA2, UBE2I, EDC3, SQSTM1, PLK1, POC1A, CEP104, HNRNPDL, KPNA2, RAB5B, EBNA1BP2, TIMCC, MEAF6, IQSEC3, ZNF398, FYN, CCNA1, DNM3, FN3K, PRDX5, GNAZ, RPL18A, EIF5A2, EIF4A2, UHRF1, SCD, SPINK7, SCD5, MTX3, BSN, SORT1, HINFP, EXOC1, MSH6, CIRBP, CYBRD1, RPS21, DDX3X, SRSF9, ANXA2, H2BC3, RNF19A, GAP43, TNPO1, CMC1, CCDC110, ACO2, GLE1, PABPC3, MCM3, CTNND1, DDX19A, SCIN, DCX, CLIC3, CTNNB1, SPAST, CDC42BPA, ACTL6B, RHOA, PPP2R1B, RPL24, SUCLG2, PPIH, EXOSC2, UNC13A, WDR62, POLR1D, SAP18, GRIA4, TERT, KAT5, HSPA1L, LRRC8A, OAS1, NCAM2, PRKN, EIF2AK3, NUAK2, WDR74, PDE1A, HDAC1, TCERG1, CNTN1, NOLC1, LSM14A, ZBP1, PACS1, DTL, COPA, EIF4ENIF1, YTHDF1, PIM1, CEP112, SPTBN2, PSMB2, MYB, EIF3I, DLAT, ZCCHC3, ABLIM1, ADD1, STX7, UBE2N, TSC22D4, NLGN2, SUGT1, RPL6, MYL12B, RPL10A, PTPRF, CCDC137, LIMK2, VRK1, CCNA2, NEK7, CRYAB, GLG1, PARG, RAB3C, YTHDC2, CAPZA2, RPL7L1, LRP1, VDAC2, RPL15, PPM1L, PSMD2, AP2B1, ITK, HAUS2, RPL7A, PTCRA, NUMA1, CAPN5, SH3GL3, PLD3, KIF15, TUBG1, RPL4, EIF2AK1, STUB1, PPP1R8, PAFAH1B1, CASP3, ZCRB1, SMU1, NAB2, GAL, NME2, PRDX6, HNRNPL, PYCARD, TCEA3, PDCD11, VAMP3, MAD2L2, RAB36, ACTN1, METTL1, PLCG1, SP1, GABARAPL2, EEF2, LY6H, PSME3IP1, URB1, RRN3, GTF2F2, LIN28B, RPL27A, SYN3, CCDC185, ADGRL3, H1-0, HOPX, ZNF365, LMO7, EVL, ACKR1, MCCC2, PCM1, RBM17, CORO2B, MINDY4, RUFY3, ZC3HAV1, RIOX2, GEMIN7, PDHX, GNL3L, CBX3, TACC2, ESPL1, TUBA1A, SP110, RPS28, ATAT1, ELN, DDX41, CRYZ, NOP10, PSD, ARPC1B, THRA, ABCB8, BRF1, EEF1B2, SPIRE1, PRDX4, SDAD1, STX1B, RIMS1, TARS3, TUBA1C, EXOC6, CACNA2D1, RSRP1, GNAI2, SNRPB2, HIRA, ASF1A, GATA1, DZIP3, ENO2, RBM28, OLFM1, PDIA3, PICALM, NOL7, CEP55, MPP2, HNRNPR, ADRM1, SSNA1, NDUFB10, PFKM, CYC1, APOBEC3F, TMOD2, SYN1, AGO2, HAVCR2, VPS4A, RALYL, CRMP1, RPS12, RTN3, NSMCE1, H2AC14, RANBP6, UBE3C, ELOVL1, FASTKD5, FXR2, OTUD4, VCP, SLC39A1, STAT5A, CEP135, DYNC1I1, TOMM34, SLBP, H2BC13, CALR3, NPHS1, SAR1A, BCAS2, FBXL18, RNF8, PSMA5, CDCA8, BCCIP, TARBP2, EHD4, TPM1, RIGI, NOA1, DGLUCY, IMP3, DLGAP2, FLNB, PDS5A, DNAJC7, RPL36AL, DIMT1, DCTN1, CBX2, CEP89, GSTK1, RACK1, PFDN4, CAD, ADAM22, NTNG1, AGAP3, RAB2A, PSMB10, SKP1, LRRC40, DCP2, ATP6V1G2, EEF1A1, RBM42, TMEM131, CEP19, VPS51, GRWD1, CHUK, RFTN1, HNRNPA1, DNAAF4, ATXN10, NTNG2, PLXNA3, SGO1, PNP, MAK16, PALLD, PSMA7, TUBB2B, HOMER3, H1-5, MAD1L1, ASF1B, RUVBL1, CGAS, FBXW11, TRIM21, ATP2B3, CARM1, SH3GLB2, PDCD6, FAM120A, SNRPD2, RAB3GAP2, LRRK1, RPL35A, PURA, FOSL1, PYGB, TAP1, RMDN3, FGFR1, ANXA7, CCT7, BLVRB, RNASEL, CASC3, RECQL, ANXA1, RPL38, RPSA, PCSK6, GPHN, RPL23A, MYO5A, ERP44, PPA1, CP, FAM110C, SBF1, RPLP2, GABBR1, USP14, RASSF1, RBMS1, TUBB6, GNG12, MDM2, SFRP2, TNR, KHDRBS3, MAP1A, SLK, RPL5, GNAI1, WRAP53, AGL, REC8, PRPS1, NKRF, KPNA7, RBM34, KAZN, PABPC1, NDNF, PLEKHA6, ACSL6, CENPB, SLC16A1, VPS45, RPL29, CLIP3, REPS2, VPS53, NIP7, NEBL, POLR1G, EXOSC3, AK4, ZMAT5, CACNA2D2, CYB5R2, UPF3B, HSP90AB1, CLNS1A, CCT3, IGSF21, H2AJ, SRPRB, TBC1D17, RBM4, EEF1D, FABP7, RPS13, NEK2, CCNY, PEX7, JARID2, TMOD3, YBX3, NCBP1, PML, IQCB1, UBQLN2, CERKL, SCRN1, ADARB2, PDLIM4, VGF, MARCKS, JUN, SGSM1, LGALS8, FLI1, CSTF2T, ALDH1L1, ATP5MK, UTP11, WBP2, IGFBP4, CADPS, PARP12, CAPN1, RPTOR, CLASP2, NCAPG2, PRKAA1, RGS7, ATL1, ANKRD24, TCP1, NEXN, TNRC6C, DLG4, VDAC3, TERF2IP, RBPMS, SNX4, LRSAM1, DDX56, DDX27, CHCHD6, CTPS1, TBC1D24, CALCOCO1, H1-7, DNAJC8, GABBR2, ENPP6, GPI, FASTKD2, SRRT, FAM161A, H2AC17, TBCCD1, DLGAP4, YWHAZ, HECW2, MT-CO2, HINT2, TTK, PTPRD, NGDN, GNL2, CISD1, RABGAP1, PNKD, LRFN5, TUBB, ARPC4, ATXN2, HAPLN1, RING1, POP1, MTPN, ITSN2, AP3B2, CDK1, RO60, HSPA12A, NEU4, WRN, PEA15, SERBP1, WDR48, RPS27, RBM47, RPS6KA3, NTM, SF1, MACF1, MLKL, ERH, S100A13, RHOB, ALDH6A1, HMGB2, ELAVL4, ZNF326, FMNL3, CYTH3, RPP40, DDX39A, GNB1, TRAPPC9, ODF2, H3C12, FAM171A1, TRIM22, ZNF207, TRIP10, DPYSL3, SPTY2D1, TERF2, QPRT, RBM23, RAB35, PAICS, FKBP15, VASP, CETN2, CHCHD3, EXOC6B, EXOSC10, HSPA6, NOP53, TRIM71, HIP1R, DAPK3, TWIST1, VPS35, NEK6, RPL10, DNAJC6, IGSF8, TOMM70, PPP1R9A, DDX50, RCC1, TUT4, CCNB1, RAD51, AURKA, SRI, CPNE5, TUBB4B, EIF3H, CRTAC1, CCNF, MRTO4, H2BC5, CSPP1, COX4I1, TUBB4A, AMER2, PABPC4L, FHL2, LRRCC1, SSB, STK38, PLK3, MFN2, KPNA4, SNCG, GPD2, RPL34, VAT1, GEN1, RRBP1, RBBP4, ACBD5, PXN, NRAS, IFNG, FAM168A, CSN1S1, DNAAF6, SEC22B, SNX27, NOL8, HADHB, CDK5RAP2, FGFR3, DHX15, PRPF31, KIF2A, CCDC106, PTK7, BRD7, RRP1B, CBR4, EFHD2, TIMM9, FYTTD1, PFDN5, CHD1, PTGIR, KIF20B, CUTC, DDX24, DTX3L, TRIO, CPEB1, KIAA0753, TBP, LRRC59, PTPN9, DBNL, SACM1L, MCM6, RNPEPL1, CDC20, FAM133B, CEP85, EMC1, NIPSNAP2, RUNX3, CARHSP1, RPL14, KPNA6, SPATS2L, KIZ, LARP4, ALDOC, FKBP8, TXNDC17, YLPM1, TPM3, ETF1, MAPK4, FEN1, UTP18, DNAJA1, EIF2A, EIF3D, RASSF5, RAB6C, PRPS2, RPL32, KIAA0513, PUM3, RPL3, ARPC1A, TRUB2, NDUFB9, RAB14, PABPC5, RPP25L, PSMD4, MEX3B, CLPP, POLR2E, ATAD1, PLXNA1, STK11IP, MADD, BTG3, C2CD4C, NEURL4, HSPA4, JPT2, MAP6, CRKL, SORBS1, SNX6, SAMM50, ESYT1, AKAP11, CISD2, PLEKHG6, S100A11, SPOP, SASS6, DCP1A, BZW1, VAPA, ALDH5A1, PDCD6IP, DYRK3, TAGLN2, CDC27, MCU, TOP2A, MRPS15, RBM38, DARS2, LINGO1, ATR, CKAP4, AEBP2, MTERF3, RPN1, ARCN1, PSMD14, ZFP36L2, PLCB1, KBTBD11, DAAM1, H2AX, SUPT6H, RTCB, TSC1, FLNC, LMNB1, POLR3A, DBP, CASK, AURKB, ZBTB4, MYL6B, BBS4, FZD8, RPL23, CYB5R1, PCBP3, EFR3B, STRAP, FAM110A, NUP85, DNAJB6, PLA2R1, FLNA, NOC2L, ZNF503, COMT, GSK3A, H2AC20, PHACTR1, BUB3, PRRC2C, PPARA, EIF3A, PPP1CB, PRKACA, RPP38, SYK, UGP2, TMEM230, YWHAE, RGR, GPSM1, YPEL3, TM2D3, MYL6, ADK, RNF4, MAPRE2, GSDMA, CEP41, HIPK2, SRFBP1, GNB2, KIF21A, MTHFD1L, PALM2AKAP2, HSD17B10, MAGOH, ESYT2, ATP1A1, ASPM, EIF6, NOL11, NOP14, ATAD2, COL9A2, FLOT1, DDX4, FANCI, CTCF, SRSF4, LGI1, MYH14, GRSF1, SERPINH1, SKIC3, PYHIN1, SLIRP, DLG2, ELFN2, RSL24D1, DES, MKI67, SP100, DNAJB1, PCLAF, USP33, EIF3F, ABLIM3, TSPYL1, RAPGEF4, ADAR, LRPPRC, CRACDL, BRCA1, RFC3, RPS3A, APOL4, STIL, LIN7A, VIM, GEMIN5, STK38L, WDR36, MAPK8IP3, CNOT4, CSDE1, DBT, ACTB, TEX14, RUNX1, CC2D1A, IMPA1, ADD2, RBPMS2, PLPPR4, PUS1, POU2F1, RPL30, CA4, CNTNAP2, RPS15A, ARHGEF10, LIF, RPL13, ACSL3, EIF1B, DAD1, PIP5K1C, SNAPC2, NUP205, PPIF, CPVL, POLR2L, UPF2, TRPM3, CEP20, SMC3, TMEM126A, CCNE2, HECW1, RAB6B, VPS8, PPP3CA, ATF4, GNAI3, ZNF106, PPP4R2, GTF2I, ACTL6A, NFE2L2, TNC, CDCA4, DDIT4, APPL2, WASF2, DNM2, MFHAS1, ELOA, JMJD1C, STXBP1, EFHC1, TF, LARP1B, SNX5, FMNL1, KPNA5, ATP12A, MRM2, PBXIP1, SEC61B, SNAPC1, MYO1C, DDRGK1, FANCA, RAP1A, DNAJA4, SRPRA, CENPF, PFDN6, CEP152, SH3GLB1, RGCC, PDGFRB, MSI1, EMC4, GRIA1, GRIA2, LMNA, MAEA, RIF1, TXLNA, DDOST, DPYSL4, RAB3A, ANKRD17, RPS14, DLGAP3, CFD, RPN2, DKC1, TPT1, ZMAT2, KCNQ2, SPDL1, ACP1, KRT7, SOX3, ALDH2, ARHGAP44, AQP4, DAAM2, RBX1, TOM1L2, USP11, LRRK2, PUF60, PACSIN2, COQ10B, NEDD1, PTCD1, DNAJB13, ITGB1, LIG1, FLII, ALDH1A3, STXBP3, ARHGEF7, ZNF800, NOL10, STXBP2, CHAF1B, CYBA, SYNPO, EIF4B, HNRNPH1, GOT2, NDUFS2, RANBP9, NUP88, CTTNBP2NL, CEP68, KRIT1, RPL22, DNAJA3, DNTTIP2, SFN, ATP1A4, ATL2, IKBKB, PSMD11, PABPC4, PCNA, LZTS2, TCEA2, COPB2, KIF18A, AFG3L2, RFC1, PPP4C, SETD9, DBN1, NEO1, USPL1, RPS6, FRMD8, TSFM, NCKIPSD, CORO1A, GSTA3, NEDD9, TUBGCP2, ANXA4, ANAPC1, CFTR, WASF1, TLN1, CDC25B, FAU, TARDBP, CNOT3, ANAPC10, MAP1B, ACTR1A, POC5, RAB8B, RUVBL2, DAZL, BAZ1B, CTSC, BTF3, EHD2, TP73, HSPA5, ZNF79, RAB4B, GRHPR, CHD3, WDR37, CTNNA1, PPP1R9B, ENOX1, UPF3A, KANK2, ESF1, CAPZA1, MAPRE3, GSTA4, ERBIN, PDLIM1, RFC4, FAM9B, CCDC86, NDC80, CAMK2G, INA, APOBEC3G, BCR, WASF3, DLGAP1, H1-1, DPPA2, ZSCAN12, CDC14A, CLU, PCCA, MTHFD2, MRPL40, KIFC1, LSAMP, DEK, TIMM23, CDH2, ELAVL1, TP53, SUPT16H, VILL, MED6, LUZP1, DONSON, NEDD8, NCAPD3, CRABP1, LSM10, CSTB, RB1, RFC2, NDUFB6, TRAF2, S100A9, AEN, EEF1E1, RTCA, WTIP, FOLR2, RPL7, CCNT1, EYA1, RPL17, PRKCA, RBMS2, RAB33A, SLC25A3, POLR1A, DHX37, LSM2, H2AC7, HNRNPA2B1, SDCBP, PDLIM7, PNKP, H1-2, TUBB2A, EIF4G1, KMT2A, NUP210, DAB2IP, TRPC3, URB2, PREX1, N4BP2, ANXA6, C1QA, BASP1, MSI2, LMO4, RGS14, FHL1, CAP1, DDX5, TIMM44, KIAA1549, HEATR1, CAP2, CWC22, GANAB, SPICE1, TCAP, FRG1, TSLIG3A, AIP, PLAAT4, RINT1, PFKP, POP4, GRIN2C, CDK11B, PEF1, CEP164, ZC3H8, HADHA, PRKAR2A, SF3B2, NPM3, RAB13, LAMTOR5, BUD23, DCTN3, CPEB2, SHANK1, TBC1D31, UBE2M, ATP6V0D1, AARS1, ALDH3A2, L1TD1, IGF2BP3, RTN4RL2, LAP3, HSPA1B, KIF3A, NCKAP1L, MCM5, OAS2, BSG, VARS1, ACTR1B, NDRG2, MFF, ACOT11, GNL1, TRIM25, EIF4E, MTPAP, NHP2, LIG3, RIOX1, HYOU1, NAPA, ZNF622, PAK4, TRAP1, STAU1, RPS3, EPB42, EIF4G3, RPF1, BICC1, AKAP13, RNPEP, SAMHD1, ATP6V1E1, RPS27A, COX6B1, KIF13B, FARSA, PLCD1, TRIM41, P4HB, SEC23A, CDC25C, TRA2B, AHSA1, COL1A1, TIAL1, NSMCE3, SCAI, EXOSC1, ACTN4, COPB1, NPM2, NUP155, PPP3CB, NUMBL, SNTB2, DNMT1, GRIN2D, KDM2A, SPTBN4, GNAO1, G6PD, PPP2R5A, CNOT12, PHB1, ETFA, DUSP3, ESR1, AJUBA, FNDC3B, SLC25A13, SMC4, AKR7A2, NDUFS3, MRPL3, NAP1L1, NRXN1, IFI44, FAAH, LPP, CDC42BPB, CLIC1, CCDC77, FAM204A, RAC1, SPATS2, PPP1CA, RBFOX2, LARP4B, SF3A1, NFX1, HSPB1, PIK3C2A, MBNL1, NUFIP2, CBR1, C3, R3HDM2, PXDNL, MPLKIP, RPS4X, SAR1B, PCMT1, PDHB, A2M, H2BC12, ACAD10, RBBP7, DNAJB5, CAPG, BRD4, MOB1A, EGF, NCAM1, MYH9, IKZF5, AGO1, CCT6A, SLC25A18, ARL3, MRPL43, C1orf198, MAP2, SLC25A4, BBC3, HNRNPAB, HNRNPUL1, FGF23, CSE1L, SNX9, IFIH1, ELAVL3, DCP1B, GAPDH, PPIB, GBP2, C19orf53, PC, VCL, LSM12, BTBD17, CDK2, RANBP2, GDI2, PTEN, IARS1, UBL4A, ANXA5, CLTCL1, SON, TLE3, ROCK2, TFB1M, GPRIN1, PFN1, PDAP1, PRDX1, RARS1, RGPD3, CAMSAP3, PDGFRA, SNRPC, GNPDA1, CELF2, TWNK, WDR43, FOSL2, LCP1, GOLGA7B, SLC8A2, STK32C, RPL19, PSMC3IP, CLINT1, ABI1, FZD2, MYCBP2, MRPL20, DOCK2, DUSP23, ANG, H2AC6, PAWR, GPRC5B, ST7, MRPS27, RCL1, SH3GL2, CEP43, DCLK2, HEPHL1, LSM4, PINX1, PELO, NUP160, AK2, GDI1, MAGI2, RPS25, NINL, PLK4, DDX20, NELFE, CA2, SYNGAP1, ATP6V1A, POLR1F, DGKB, RPL26, KHDRBS1, SHISA7, DPYSL2, PAF1, SUCLG1, MDH2, BRCA2, AHI1, SFXN1, EHD3, COPZ2, STX8, GTF2E2, PRPF19, ZC3H7B, CCHCR1, CBR3, ODF2L, SMARCA1, IQGAP1, YTHDC1, MAEL, TBCB, RACGAP1, KIF11, IK, HAUS8, CEP162, TOE1, S100A4, WDR1, SMC2, EIF2AK2, TWF1, CD9, LZTS3, KDM3B, ERC2, GNA14, KIN, SCFD1, NUP153, MARCKSL1, CLTB, PFN4, SRSF5, SRGAP3, PQBP1, LMNB2, IMMT, CNTRL, SNRPB, INCENP, UTP6, TOP1, PEPD, GLUD2, CDKN3, RNF151, LATS2, CHL1, OPCML, AKT1S1, PDLIM5, SLC3A2, ARFGAP2, FSCN1, TFAM, FRYL, PMVK, ATP2B1, NDUFB8, TRIM3, PHC2, COPG1, DAZAP2, RPGR, MVP, BTRC, PTPN13, DDX42, HECTD3, CHEK2, HSDL1, PHB2, F5, RIN1, ORC2, ORC1, SNRPN, ATP1A3, DHX8, SMPD3, PUM1, BIN1, MRE11, XRCC1, PRKAR1A, KIF23, CLIC2, PRPF18, DLD, FAM110B, DENR, PDK3, SURF6, EEA1, PLCB4, CNOT9, ATP2B4, CYFIP2, NUSAP1, SMARCD3, GRIA3, YTHDF2, PPIG, AKR1C1, UBA1, SLC25A46, DYNLL2, MRPL47, CDK13, TOPORS, TMEM256, RBBP8, H2AZ2, RPP14, MED10, AGK, PPP1R12B, AQP11, TCOF1, MAPK10, MARF1, OMG, UQCRB, TPP2, GAS7, RDX, EIF3L, H2BC14, CCDC85C, CROCC, MCM2, ACTG1, MYO1B, RFC5, KIF14, CNOT8, AKAP12, APEX1, FASN, DHX58, RNASET2, ELAVL2, KPNB1, MYO1E, BIRC5, GK, CALR, MRPL17, MACROD1, TUBA1B, EXOC8, TRIM56, CHEK1, RPS23, STK3, MSN, XPO1, PRDX2, SF3A3, AVIL, SRSF10, DOCK3, TOMM20, C1QC, RPLP0, MOGS, HCK, MAOB, MOV10, CDCA7L, NUF2, NKAP, STRN4, STUM, UPF1, RPS17, MINDY3, MTCH1, ATP6V0A1, HABP4, GDAP1L1, PRKD2, TUBG2, CAPNS1, SEC31A, FH, LYAR, PPFIA3, RPL37, MANF, PTK2B, GSN, STAT1, NBR1, BARD1, CSRP1, DDX6, CCR4, RNF114, PRMT1, DDX51, NSUN5, PRMT5, KRT18, AP2A1, EED, CENPU, MAPK8, ARRB1, CDK7, TRAF3IP2, ABCD3, UQCRC2, H2AZ1, RRM1, SAMD4B, TGFBR1, ANKRD26, SNAI2, LYZ, RBM15, GPC1, GRIN1, RAD21L1, VPS16, YAF2, MRPS31, IGF2BP1, RAPGEF2, SYP, PNPT1, MTDH, PGD, MTCL3, ZNF688, MRPL19, ZNF302, LAMTOR1, RPUSD4, CHD5, ATP5PB, XRN2, GIT1, CNOT10, HMOX2, UBAP2, EXOSC7, EVI5, CDC42, KIAA1549L, NUP98, SEC24C, NCOA4, RPP30, PIK3R6, ARL2, BBS7, PTBP3, SCAPER, MED21, BLOC1S2, MEX3D, MTFR1L, ABRACL, ZC3H11A, TRIP6, OAT, FGF10, POLE3, RPS24, TUBA3E, DCTN2, WDR3, MYO1F, HMGA1, BCORL1, MXD3, ARPC3, LCK, GTPBP4, OGDH, MACROH2A1, AP1M1, SNRPA, TGIF1, PARN, MAPT, EXOSC4, TRIM28, PTBP1, SAE1, TAGLN3, SNAPC3, UBC, SYNCRIP, PRRT1, LGALS3, MAPK3, RAP2C, ALDH18A1, PES1, BLM, DYNC1H1, PSME3, TXN, CCT4, ANK1, LYST, CPSF4, MAD2L1, CDH10, EXOC3, SGCD, MAVS, EIF3K, PLAUR, TBCC, HNRNPH2, TBK1, PGAM5, FAHD1, DMWD, PDIA2, PDE2A, CNOT11, ZCCHC9, RALGAPA1, CSNK1E, PDIA6, RAB11FIP4, IGF2BP2, BCAN, POLDIP3, FANCD2, APOE, CNBP, GBP1, CEP76, NOP16, HP1BP3, CASKIN1, RAE1, SEC14L2, HSPE1, CHAF1A, CTNND2, ARF3, HAGH, GSTA1, LDHB, NFAT5, UTP20, PRR7, CPEB3, SNU13, SNAP25, U2AF2, CAMK2D, HNRNPH3, TSG101, PSEN2, NEGR1, RPL21, ANP32E, TRMT6, SUPV3L1, L1CAM, P2RX1, CDH4, RTN1, MCM4, PABPC1L, AKR1C3, IDH3G, SOD1, HSF2, SPAG5, ATP8A2, RCC2, BOP1, SCRIB, HELZ2, SLC25A1, PTTG1, DARS1, OFD1, SNRPG, SARNP, KHDRBS2, FAM168B, TMEM201, ACSL4, AP3S2, CELF5, YPEL4, PRKCE, CACYBP, GSE1, PMPCB, UBXN4, PTPRZ1, H2AC25, JUP, EPB41L3, PPP1R11, TACC3, FABP5, PFN2

Column: 12967_2022_3266_MOESM16_ESM.xlsx-Sheet1-gene
Caption: were downregulated in LGG samples compared with normal samples (Fig. 2A and Additional file **16**)  Additional file 16: Table S6. The LLPS-related DEGs between LGG samples and normal samples
Genes (443): AGAP3, RELN, RGCC, CHMP4B, TOP3B, BYSL, SLC25A6, SYT5, NDUFA10, PAM16, FAM110B, HINFP, LDHA, INO80B, COX4I1, COX6C, RPL13, DTX3L, NDEL1, ILK, VAT1, AQP4, ALDH1B1, CCNL1, VCAN, EVL, MACROH2A1, UBR4, PPIL1, PPFIA3, NEURL1, HNRNPAB, HNRNPA0, UHRF1, RPL14, MKNK1, PHLDB1, SLC16A1, ALDH18A1, PBXIP1, RPL38, NEDD8, TUBA8, MACF1, LMNB1, CSRP1, UGP2, AKR1C2, NME2, TGFBR1, SH3GLB2, NEIL1, RBFOX3, ABLIM2, SFI1, NPM3, H1-10, KALRN, PDE4DIP, GSTM2, FBXO2, MAGED2, CSTF2T, TUT4, PSMB10, IPO7, CAMKK1, PLLP, KCNAB2, GAK, AGPAT5, CALR, IPPK, PSKH1, SMC2, RAB10, HAGH, SCD, HAVCR2, APOE, P2RY12, PYCR1, HADHA, NDUFV2, NUSAP1, MIB1, SAMHD1, PIN1, HSPB8, CPEB1, SLIRP, CHD5, SPTB, MDH1, FTCD, SLC25A1, RPL28, HSPA1A, GRIN1, ANKHD1, RCC2, ARL6IP4, LRRC8A, SF3A1, ATXN2, UTP3, LAT, MCM3, ARHGAP44, S100A8, GPI, NDUFB8, DMKN, RIMS1, DNM1, JUN, NTN1, MEX3A, PDCD6, CADPS, AHCYL1, S100A1, ANXA5, CASK, OGDHL, DNAJA4, NDUFA9, HNRNPH2, DST, RPS15, GNB5, PALM2AKAP2, EIF3C, PTK2B, CDK18, MTHFD2, METTL22, HAPLN2, NCAM2, RPN2, SNCG, SHTN1, IQSEC3, ACAA1, EIF4EBP2, ACLY, MAP1LC3A, DNAJB6, PNKD, RPL17, AP3S1, SMARCA1, SARNP, RPS15A, ATP1B2, RYR2, DCLK2, H2AC19, RAB4B, EIF4A1, TUFM, C1orf198, TTLL3, BCAN, MYCBP2, NOMO2, PSD, TUBE1, RPS7, AIFM3, HSPA5, PRPS1, FTH1, POLR1D, GTF2I, TTC7B, RPS23, KCTD12, TRMT10C, SRP19, HIP1, ANXA11, MBP, GNG3, GATD3, USP15, FMNL1, ANK3, RPL18A, CRTAC1, RPL31, AP3B2, DDX28, DPYSL3, NEFM, LRRC7, KIF11, IKBKG, STXBP5, ANKS1B, COMMD3-BMI1, RPL26, DCAF12, TOP1, CDK3, SLC12A5, RAB11FIP4, TUBB, SH3GL3, GSPT2, DOCK9, ALYREF, ZC3HAV1, RBPMS, OLFM1, LRRC24, BEGAIN, DDX21, NCAN, UPF3A, DRG2, RBM34, HIF1A, PACSIN1, GNB4, MAPRE1, H1-0, GANAB, EIF4EBP1, PTPRZ1, CDC5L, RPL37, ICA1, HOPX, CRKL, ACAP1, ATP5IF1, KLC1, H2AJ, RPL27A, DMTN, ABL1, RASAL1, TNPO1, BAIAP2, CAMK2B, CYB5R2, MMP14, NDUFA5, PLEKHA1, GRIN2C, TNXB, TBCD, EIF4E, RPH3A, RGS14, PCNA, TUBA4A, APEX1, CNBP, CACNB3, STX1A, CELF6, FABP5, CRYM, RAP1GAP, LGALS8, KIFC1, ID1, GIMAP5, EEF1D, DLG2, DCAKD, XRN2, LIN7B, CSTF2, RBM12, CROCC, SMC3, ACYP2, RHOB, HPCA, SORBS2, SYNE1, LUC7L, RRP9, PAK2, RNPS1, TNR, PPP1R10, U2AF1, SOX3, DBP, MAVS, POP4, MTPN, DCX, PPAN, ILF2, FAM204A, VILL, SYNPO, SHANK1, NRAS, CEP95, CRABP1, BTBD17, BIRC5, YES1, A2M, COX7A2L, ZFP36L2, UTP6, CSF1R, HAPLN1, DNAJC7, RBM4, CHORDC1, MARCKS, IDH3A, HGS, C1QC, ZC3H14, NAPA, FAM168A, EEF1G, GTF2H4, RIN1, SMN2, PPIF, ACTG1, PHYHIP, CLIC4, BRF1, PFDN5, TP53, FOLR2, ROGDI, DAD1, YTHDF1, RBFOX1, TWNK, SPTBN4, BBS1, AK1, EZR, RHOA, CKAP4, ATP5PD, RALYL, HSPA1B, CDH2, PSMC1, AIF1, PEA15, DDX39B, FAM193B, ZCCHC12, PPIA, PKP4, NOTCH1, CCDC85C, PRKCG, RPL34, PPFIA4, MATR3, GNA13, CIB1, RSRP1, NEFL, SLC25A5, PDIA2, PDGFRA, FKBP1B, ABHD16A, PFN1, GUK1, ABCF1, S100A13, FARP1, AGAP2, PPIP5K1, RALGAPA1, EPB41L3, MCM2, SLC4A4, MARCKSL1, DDX47, HSPH1, RAB7A, TNC, ZNF638, SCD5, RTRAF, PIK3R2, TRIM3, PDLIM7, BCAS1, SMU1, LGI1, NCOA4, TPM1, ODF2L, NAGK, LMO7, SNAP25, RPS24, CMC1, TOP2A, EEF2, TUBB3, POLDIP3, KIAA1549, CPNE6, WASF2, GLIPR2, NDUFA7, CORO1C, C1QA, TM2D3, SKP1, VSNL1, SFRP2, SYK, NDUFS8, UQCRB, RAB14, PRMT8, NPM2, YPEL3, GFAP, MCRIP2, MSI1, AP2B1, PYGB, NRXN3, AHI1, VPS18, SNRPB, RPL21, PCLO, HSD17B10, PRRT1
